Paper: PMC9354854
Source: Rummagene, which extracts columns of genes from supplementary tables. Genes are given as human symbols even where the study used another organism, and not in the table's order.

Column: fonc-12-889658.nxml--Target
Caption: (38). miRNAs are one of the key mediators of the radiosensitivity of CRC cells. **Table 2**  Selected miRNAs involved in radiosensitivity of CRC cellsIGF1RSTK40TOB1GPC3PTEN and p21PRRX1SNAI1c-MetIGF1R and IGF2CARM1ATG12Bcl-xL; apoptosisLIG4
Genes (10): STK40, GPC3, LIG4, MET, SNAI1, PRRX1, IGF1R, TOB1, ATG12, CARM1
